Paper: PMC3217937 (part 4 of 20)
Source: Rummagene, which extracts columns of genes from supplementary tables. Genes are given as human symbols even where the study used another organism, and not in the table's order.

Column: 1756-0500-4-471-S5.XLS-sourceBatch660110-Brain_disease_state_Bredel_M_et_al_2006
Caption: In the total of 7**5**  Additional file 5Table S4. 72 differentially expressed gene sets  Click here for file
Genes (1052): AAK1 ABCB9 ABL2 ACIN1 ACOT1 ACOT6 ACSS3 ADAM22 ADAMTS5 ADAR ADGRB2 AFAP1 AFTPH AGPAT2 AKAP12 AKR1B1 AKR1B10 AKR1C1 AKR1C2 AKR1C3 ALDH1A1 ALDH1A3 ALDH2 ALDH5A1 ALG9 ALKAL2 ALOX5 AMN AMOTL2 ANAPC5 ANAPC7 ANGPT2 ANKEF1 ANKH ANKRD26 ANKRD44 AOPEP AP4S1 APEH APEX1 APLF APOA4 APOBEC1 ARB2A ARF1 ARHGAP1 ARID5B ARIH1 ARIH2 ARL2 ARMC9 ARMCX2 ARPC4 ARRB1 ARRDC2 ASB7 ASCL1 ATAT1 ATG13 ATP2C1 ATP6V1C1 ATP6V1F ATP6V1G3 ATXN2 BACH2 BAG4 BBIP1 BCAR1 BCAT2 BCKDHB BCL7A BDH2 BHLHE41 BICRAL BID BIRC6 BIVM BLM BLVRB BNIP2 BNIPL BPHL BRINP3 BSDC1 BTBD3 BTBD7 BTBD9 C12orf56 C1QL2 C1QTNF5 C2orf68 C6orf120 C7orf25 CA2 CAB39L CACNA1H CADM1 CALD1 CALML5 CAMKK2 CAMSAP1 CAMSAP2 CAPG CAPN13 CAPRIN1 CARMIL3 CAV2 CBL CBLL2 CBX3 CC2D1B CCDC146 CCDC180 CCDC86 CCDC90B CCDC91 CCN5 CCNT1 CCNYL1 CCZ1 CD44 CD82 CD86 CD8B CDC14B CDC42EP4 CDH13 CDH15 CDH17 CDK15 CDKL2 CDRT15L2 CDS1 CELF1 CELF3 CEP126 CFAP20 CGRRF1 CH25H CHD4 CHD6 CHD8 CHKA CHL1 CHMP1A CHN2 CHORDC1 CHST11 CHTF8 CHTOP CIAO1 CIAPIN1 CKMT1B CLDN18 CLOCK CLPTM1L CLSTN3 CMKLR1 CMTM3 CMTM5 CNOT2 CNR2 CNRIP1 CNTN1 CNTN4 COA5 COBL COG2 COL14A1 COL28A1 COL4A1 COL6A1 COL7A1 COLEC12 COMMD5 COMMD9 COPS7B COQ6 COQ8A COQ9 COX15 COX5B CPAP CPEB4 CPLANE1 CPZ CRABP1 CRAMP1 CREB5 CREBBP CRISP2 CRISP3 CRISPLD2 CSGALNACT1 CSK CSRP1 CSTPP1 CTNNA2 CTNND2 CXCL12 CYFIP1 CYFIP2 CYP1B1 CYP2S1 CYTH2 CYTIP DACH1 DCAF7 DCLK2 DCX DDAH2 DDHD1 DDX55 DDX56 DENND2B DENND4A DENND5B DEPDC4 DGKE DGLUCY DHRS1 DHRS4 DHX16 DHX38 DIDO1 DLG4 DLL3 DMWD DMXL1 DNAAF2 DNAH5 DNAJA1 DNAJA2 DNAJB12 DNAJB4 DNAJC4 DNAL1 DNMT3A DOCK10 DOCK2 DOCK8 DPP3 DROSHA DSC3 DUOXA1 DUSP14 DUSP7 DVL2 DYNLT5 DZIP1 EAPP EBF3 ECHDC1 EDIL3 EDRF1 EEF2KMT EFNB2 EGFLAM EHMT2 EIF2B5 EIPR1 ELF3 ELL2 ELP4 EMC10 EMC2 EMID1 EML3 EML4 ENTPD4 ENTPD7 ENTREP3 EPB41L2 EPC1 ERBB3 ERCC1 ERO1B ESCO2 ETFBKMT EWSR1 EXOC5 EXT1 EYA2 FABP1 FADD FADS3 FAH FAM110B FAM131C FAM193A FAM219A FAM89A FANCD2 FANCI FAR2 FAXC FBLN2 FBP2 FBXL12 FBXL17 FBXO31 FBXO32 FCGBP FCHSD1 FCHSD2 FCRL4 FGFBP1 FGL2 FHIP1B FHL2 FIBP FLNA FLT4 FNDC3B FNTB FOXK2 FOXL2NB FOXN2 FRA10AC1 FRS3 FSD1 FST FSTL5 FTO FUNDC2 FXR1 FXYD2 FXYD4 FZD8 GAB1 GABBR2 GAMT GARNL3 GAS2L3 GATB GATD1 GATD3 GCDH GCFC2 GCGR GDF5 GGACT GJB1 GLIS1 GLIS2 GLOD4 GMEB1 GNG10 GNG2 GOLM2 GOLT1B GOT2 GPD1 GPR146 GPR180 GPR183 GPR68 GPR85 GPR88 GPT GRAMD1B GSTK1 GSTO2 GSTT1 GTF2H2C GTF2H5 GUCA1A GUCY2C GZMH HAPLN1 HDHD2 HDLBP HEATR3 HERC6 HES1 HEXB HEXIM1 HIF1AN HIPK2 HK2 HLA-DQB1 HLCS HMBS HMMR HMOX2 HOMEZ HPSE2 HS3ST4 HS6ST1 HSD17B4 HSD3B1 HSF2 HSF4 HTR6 HYCC1 ICAM5 ID2 IFIT2 IGF2 IGFBP1 IGFBP7 IGLON5 IL11 IL16 IL17RA IL17RB IMPA2 INHBA INO80E INPP4B INTS14 IRF9 IRS1 IRX3 ISX ITGA8 ITGB8 ITIH4 ITM2C ITPK1 IYD JAGN1 JOSD1 KAT8 KCNK3 KCNK5 KCTD20 KCTD9 KDELR3 KDM1B KIAA0319 KIAA0753 KIAA0930 KIAA1586 KIAA1671 KIF20A KIF20B KIF2C KIF7 KL KLF2 KLHL13 KLKB1 KLRK1 KMT2E KNG1 KRT5 KRT6B KRT7 KRT86 KTN1 KYNU L3HYPDH LAIR1 LAMP2 LAMTOR4 LARP4 LBP LCOR LDAF1 LEFTY2 LEPROT LGALS8 LIF LIG1 LIMS1 LIN7C LMO2 LMX1B LNPEP LONRF1 LOXL2 LPAR1 LPIN1 LRATD1 LRCH3 LRRC36 LRRK2 LTBR LTN1 LYSMD3 MAFF MAGEA8 MAGEB3 MAGEF1 MAL2 MAN1A2 MAP3K2 MAPK14 MAPRE3 MASP1 MAST4 MATR3 MBD1 MBLAC2 MBNL3 MDH1 MDK MDM4 MECOM MED13L MED19 MED20 MED31 METAP1D METTL13 METTL17 MFN1 MGAT3 MGRN1 MICAL3 MLXIP MLYCD MMP7 MMUT MOB1A MPI MR1 MROH2B MRPL16 MRPL19 MRPL43 MRPS10 MRPS27 MRPS31 MRRF MRS2 MRTFA MSANTD3 MSRB3 MTA3 MTARC1 MTCH2 MTF2 MTMR4 MTR MTRR MUC12 MVP MXD4 MYOD1 MYOT N4BP2 NAB2 NAT10 NAXE NCAM2 NCBP1 NCDN NCEH1 NCKAP1L NCOA1 NDUFA13 NDUFA3 NDUFAF1 NDUFB2 NDUFC2 NDUFS2 NDUFS3 NDUFV3 NEK6 NEK7 NEO1 NFIA NFIB NFIL3 NGB NID2 NIN NIP7 NIT1 NKX2-1 NNT NOL10 NOL3 NOSIP NOTCH1 NPTX1 NR2C2 NRIP1 NRP1 NRSN2 NSMCE3 NSMF NUAK2 NUP153 NUP160 NUP85 OGFRL1 ORC2 OSGEP OTP OTULIN OTULINL OXSM P2RX6 P3H1 P4HB PACS1 PAF1 PAFAH1B2 PAIP2B PALMD PAPPA PAPPA2 PAQR3 PARP11 PARVA PAXX PCBP2 PCDH18 PCDH19 PCNX3 PCOLCE2 PDCD4 PDE4B PDE4DIP PDE5A PDLIM3 PDZD8 PEBP1 PEPD PEX12 PFN1 PGM2 PHYH PIAS3 PIGQ PIK3AP1 PIK3CA PITPNA PITPNB PKD1L1 PKIB PLA2G4A PLAU PLCXD3 PLEKHA5 PLEKHG5 PLEKHG6 PLGLB1 PLPP3 PLXNC1 PM20D2 PMM2 PNMA1 PNPLA4 PNPO POLD3 POLM POLR2B POLR2G POLR3C POPDC3 PPIL6 PPM1B PPOX PPP1R21 PPP1R3F PPP2R1B PPP2R2A PPP4R1 PRDM10 PRELP PRKAA1 PRKCD PRKD3 PRMT9 PRODH PROM2 PROX1 PRPF3 PRPF31 PRPF40A PRR12 PRRX2 PRUNE1 PSD3 PSG6 PSIP1 PSMA5 PSMB4 PSMD5 PSME3 PTCD3 PTEN PTGES PTPMT1 PTPRH PTRHD1 PTTG1IP PWWP2B PYCR2 PYGO2 QKI QPCT RAB11A RAB2A RABGEF1 RAD54L2 RAF1 RALGAPA1 RALGAPA2 RANBP10 RANBP2 RAVER2 RBM25 RBM34 RBM4 RBPJ RBPMS RBSN RDH11 RFX3 RGL2 RGR RGS4 RGS8 RHOT2 RIC8A RIMKLB RIOX1 RIPK4 RITA1 RMND5B RNASE1 RNF14 RNF144B RNF25 RNF31 ROS1 RPAIN RPAP1 RPL3 RPP14 RPRD1A RPS6KA6 RPS6KC1 RPUSD3 RRN3 RSPH1 RUNX3 RXRB S100P S1PR3 SALL2 SAMD3 SAR1B SAT1 SAYSD1 SCARA3 SCN2A SCN3A SCYL2 SDC1 SDHAF2 SDHC SEC16A SEC24A SEC61B SEH1L SELENOH SELENOP SEMA3G SEMA4B SEMA6A SENP1 SERINC3 SERPINE2 SERPING1 SESTD1 SF3B3 SGIP1 SGMS1 SH3D19 SH3GLB2 SHB SHC1 SHF SIPA1L2 SLAMF8 SLC12A9 SLC15A2 SLC19A3 SLC1A1 SLC24A1 SLC25A20 SLC25A39 SLC25A42 SLC25A45 SLC27A3 SLC27A4 SLC35E3 SLC36A4 SLC38A2 SLC39A2 SLC44A1 SLC5A12 SLC61A1 SLC6A4 SLC7A4 SLC9A2 SMAD3 SMAD6 SMG5 SMN2 SMOC2 SMURF1 SNAP47 SNAPC2 SNAPIN SNCG SNF8 SNRNP200 SNTB1 SNUPN SNX13 SNX20 SNX24 SNX27 SNX6 SOX17 SOX4 SP110 SPARC SPAST SPATA22 SPATA24 SPHK1 SPIRE2 SPOP SPPL3 SPRN SPRYD3 SPRYD7 SPTAN1 SPTLC2 SRGAP2 SRGAP2C SRP19 SRSF3 SSNA1 SST STAT5B STAU2 STC1 STC2 STEAP1 STING1 STK3 STK33 STK38 STK4 STRA6 STUB1 STXBP1 STXBP6 SUB1 SUCO SUDS3 SUPT16H SYCE1 SYMPK SYN3 SYNE2 SYNGR1 TACC1 TAF1B TAF3 TAGLN TASOR TBC1D22A TBC1D24 TBC1D4 TBC1D8B TBCC TBCK TBX3 TBX4 TBXAS1 TCEAL1 TCF21 TCF4 TCIM TCL1A TCN1 TCP10L TERF2IP TET3 TF TFAP2B TGFBR1 TGFBRAP1 THNSL2 THSD7A THSD7B TIA1 TINF2 TK2 TKFC TLCD5 TLE4 TLL2 TM9SF3 TMCC1 TMCO2 TMEM119 TMEM126A TMEM150A TMEM161B TMEM170B TMEM174 TMEM18 TMEM183A TMEM207 TMEM59L TMEM9B TMT1A TMUB2 TMX3 TNFAIP3 TNFAIP6 TNFAIP8 TNFRSF19 TNFRSF21 TNFSF10 TNK1 TNS3 TOM1L2 TOR1AIP2 TOX TOX4 TP53I3 TP53RK TPD52L1 TPM2 TPPP TPR TPTE TRAF2 TRAF4 TRAPPC13 TREML2 TRIM10 TRIM13 TRIM27 TRIM33 TRIM44 TRIM8 TRNT1 TRPC3 TRPM2 TRPV3 TSC2 TSLP TSPAN12 TSPY1 TSPYL1 TSPYL6 TTC16 TTC31 TTC39C UBAP2L UBASH3B UBC UBE2D3 UBE2O UBE2QL1 UBE3B UBL7 UBQLN1 UBR2 UBR5 UCP3 UFC1 UGCG UGGT2 UIMC1 UNKL UPP2 UQCC4 USP10 USP19 USP20 USP21 USP42 VAMP2 VAMP7 VEGFA VEGFB VEZT VPS35L VPS52 VPS53 VPS72 VPS8 VSTM4 WASHC3 WDHD1 WDR19 WDR45 WDR73 WDR91 WHR1 WIPF1 WIZ WNT2 WNT3 WNT5A WRNIP1 YARS1 YLPM1 YTHDF3 YWHAB ZBTB33 ZBTB40 ZBTB5 ZBTB7C ZDHHC14 ZDHHC17 ZDHHC23 ZDHHC7 ZFP14 ZFP28 ZFYVE19 ZIK1 ZKSCAN2 ZNF148 ZNF174 ZNF239 ZNF257 ZNF302 ZNF320 ZNF343 ZNF398 ZNF408 ZNF436 ZNF449 ZNF473 ZNF496 ZNF513 ZNF565 ZNF629 ZNF638 ZNF668 ZNF689 ZNF710 ZNRF1 ZSCAN26 ZSWIM9 ZUP1 ZXDC

Column: 1756-0500-4-471-S5.XLS-sourceBatch660110-Drug_sensitive_Bredel_M_et_al_2006
Caption: In the total of 7**5**  Additional file 5Table S4. 72 differentially expressed gene sets  Click here for file
Genes (652): A1CF AAK1 AARS2 ABCB5 ABCC2 ABCD4 ABHD11 ABL2 ACER3 ACOT11 ACOT12 ACOX1 ACSL1 ACSL4 ACVR1B ADAMTSL3 ADCK1 ADCY4 ADGRL2 ADH4 ADHFE1 AFF4 AGGF1 AGO2 AGR2 AKR1E2 AKT2 AKT3 ALG3 ALPK3 AMPD2 AMPH ANGPTL3 ANKRD22 ANKRD40 ANXA8L1 AP5S1 APBB2 APC AR ARID4B ARMC8 ARNT ARSL ASF1A ATF4 ATP1B2 ATP2B3 ATPAF1 B3GAT2 B4GALT7 BANP BARX1 BBS12 BBS7 BDNF BGLAP BICD1 BIRC2 BNIPL BRD7 BRME1 BSDC1 BTBD19 BUD13 C12orf76 C1orf56 C5orf58 CA14 CACNA1D CACNA2D2 CACYBP CALCOCO1 CALML5 CALN1 CAMSAP3 CARD11 CARMIL1 CASP3 CASTOR1 CBL CBX3 CCDC120 CCDC163 CCDC47 CCDC88A CCL22 CCNJ CD27 CD300A CD5L CD84 CDC14A CDK5RAP2 CDK5RAP3 CDX1 CEACAM5 CEACAM6 CEND1 CEP290 CEP57 CERS5 CFAP206 CFAP276 CFAP70 CFL2 CHD9 CHMP1A CIB2 CLCF1 CLDN3 CLDN4 CLEC12B CLEC16A CLK1 CLN5 CLP1 CNDP2 CNOT6L CNTNAP2 COL17A1 COL22A1 COL9A1 COMMD9 COQ6 COX6A2 CPA3 CPEB2 CPM CPPED1 CROT CRTC3 CSNK1G2 CSRP3 CTDSPL CTRL CTTNBP2NL CUEDC1 CUL5 CWC15 CYLD CYP26A1 DBR1 DCAF16 DCUN1D5 DDHD1 DDHD2 DDX17 DDX42 DESI1 DHX29 DHX57 DHX8 DMAC1 DMRT3 DMRTC2 DNA2 DNAJC10 DPY19L2 DRC7 DSC1 DSG3 DUSP1 DUSP18 DUSP28 ECD ECHS1 ECPAS EDNRA EEF2KMT EEIG1 EFHC1 EHD1 EHMT1 ELAC2 ELOB ELSPBP1 ENGASE ENTPD1 EPM2A ERGIC1 ESD ESPNL ESR1 ESS2 ETS2 ETV3 EXOC7 EXPH5 EXTL1 F2 FAM120A FAM13A FAM217B FAM50A FAT3 FBXO6 FCHO2 FCRLB FECH FETUB FHIP2B FKBP15 FKBP5 FLOT1 FLVCR2 FNBP4 FNIP2 FOXI1 FOXO3 FOXP1 FPR3 FRA10AC1 FUBP1 FZR1 GAPT GARIN4 GAS2L3 GASK1B GATAD2B GBA2 GCG GDPD2 GHR GIT2 GLRB GMEB2 GNG3 GOLGA1 GOSR2 GRIA2 GSTP1 GTPBP2 GZMB H2AC8 H2BC5 HAUS5 HCFC2 HHAT HHIP HIVEP1 HNRNPD HOXD11 HP HPD HS3ST2 HSDL2 HUNK ID4 IFT56 IFT88 IL17RE IL1R2 IL1RAP IMPA1 ING5 INO80D INPP4B INTS7 IQCN IQSEC3 IRF7 ITGAL ITSN1 JAG2 KBTBD2 KCNA3 KCNE1 KCNJ11 KCNK10 KIAA1586 KLF12 KLF3 KLHL27 KLHL28 KLHL42 KLHL9 KLK10 KLK4 KPNA1 KRT6B KRTAP19-1 L3MBTL1 LACTB2 LAMTOR5 LANCL2 LARGE2 LARP4 LEMD1 LIAS LIF LILRB3 LMO4 LMO7 LMTK2 LONP2 LPGAT1 LRP6 LRRC8B LRRFIP1 LRRK2 LSS LTB4R2 LTBP2 LTC4S LUZP1 MAGI2 MAN1A2 MAN2C1 MAPRE3 MARK3 MBNL2 MBNL3 MBP MCM9 MDN1 MED16 MED6 MEF2D MFAP3L MFSD11 MFSD8 MGAT3 MGAT4A MID1 MIS12 MKLN1 MLH1 MLH3 MOB2 MRPS25 MRPS5 MS4A14 MSH5 MT1B MT1F MT1G MT1X MT2A MTRR MUC3A MXD3 MYLIP MYO3A N4BP2L1 NAA15 NAA50 NANOS1 NAV2 NCOA2 NDUFAF4 NEK6 NFIC NFKBIA NFS1 NGF NHLH1 NHLRC2 NME6 NOTCH2 NPIPB3 NR1D1 NRDE2 NSMAF NTRK2 NUP98 OGFOD2 OGFOD3 OPHN1 OR2W3 OSBPL10 OSBPL3 OSBPL6 OSBPL8 OTUD4 OTULIN P2RY1 P2RY14 PAQR6 PAQR9 PARD6B PASK PAWR PCDHB7 PCP4 PDE4DIP PDE5A PDE6H PDGFD PDXDC1 PEX6 PGM3 PGPEP1 PHLDB2 PHPT1 PIGM PIGN PIGX PIPOX PLCD4 PLIN3 PNISR PNO1 PNPO PNPT1 POFUT1 POLR2J2 POM121C POP1 PPARA PPARGC1A PPFIA2 PPIL2 PPM1J PPP1R13B PPP2R5A PPP3R1 PPP4R2 PPP6R2 PREP PRIMPOL PRKAA2 PRKAR2A PRKCB PRKCE PRSS12 PRSS58 PRUNE1 PRXL2C PSG1 PSG6 PTPN3 QRICH2 RAB11FIP1 RAB3C RAB6A RAB8B RABGAP1L RABL2B RANBP3 RAP1B RAPGEF1 RASSF8 RB1CC1 RBBP6 RBFOX1 RBMS1 RCAN3 RFESD RGMB RIGI RIN2 RNF111 RNF138 RNF167 RNF43 RPL14 RPS3A RPS6KA2 RPS6KB1 RUFY2 RUMY2 RUNX1T1 RYR2 SAMD3 SAMD4B SBF2 SCAMP5 SCML2 SCN2A SCN3B SDC1 SDCBP SEC23IP SEMA6A SENP5 SEPHS1 SERPINA1 SERPINA4 SETX SF1 SH3GLB1 SH3TC2 SHE SHROOM1 SIGMAR1 SIRPA SLC10A7 SLC12A2 SLC13A1 SLC15A1 SLC17A1 SLC20A1 SLC24A2 SLC25A13 SLC25A16 SLC25A45 SLC25A53 SLC26A4 SLC26A7 SLC27A4 SLC35B4 SLC35E3 SLC43A1 SLC45A4 SLC4A11 SLC5A6 SLFN12L SLFNL1 SLITRK1 SLMAP SMAGP SMC1A SMO SMURF2 SNAPC4 SNRPD3 SNX13 SNX29 SNX7 SOCS5 SOX5 SPAG6 SPCS3 SPEN SPMIP6 SPOPL SPRYD4 SRGAP2C SRPK2 SRSF12 SSPN SSTR1 ST8SIA4 STK32C STK36 STPG1 STUM STX5 STX7 SUN5 SUSD2 SVIL SYNJ2BP SYNRG SYT12 SYT2 TAB3 TAF1C TANC2 TASP1 TATDN3 TBC1D5 TBC1D7 TBL1XR1 TC2N TCF20 TCN1 TEAD1 TEX2 TFAP2B TICAM2 TJP1 TMEM106A TMEM144 TMEM17 TMEM184B TMEM185B TMEM38A TMEM94 TMSB10 TMSB4X TMSB4Y TMTC3 TMUB2 TNFAIP3 TNFAIP6 TNFAIP8 TNFRSF21 TNFSF4 TNKS TNRC18 TOP3B TOR1B TP53BP1 TRAF5 TRIM3 TRIM45 TRIM54 TRIP12 TSPAN33 TTC16 TUBGCP3 TULP3 TXLNB TYMP TYSND1 TYW5 UBA7 UBAP2 UBE2D3 UBE2G2 UBE2W UBXN7 UCP2 UGGT1 UGT2B4 ULK3 UNC13C UNC5C UNKL UQCR10 UQCRB USP25 UTP20 VAT1L VCL VEZF1 WASF2 WBP4 WDR26 WDR55 WDR73 WEE1 XRCC6 YTHDC1 ZBTB32 ZBTB40 ZBTB7A ZC3H11D ZC3H14 ZC3H7B ZCCHC14 ZIC2 ZMIZ2 ZMYM4 ZMYND8 ZNF142 ZNF217 ZNF281 ZNF43 ZNF566 ZNF621 ZNF646 ZNF652 ZNF704 ZNF764 ZNF776 ZNF777 ZNF850 ZP1 ZSCAN21

Column: 1756-0500-4-471-S5.XLS-sourceBatch660110-Brain_cell_type_Dong_S_et_al
Caption: In the total of 7**5**  Additional file 5Table S4. 72 differentially expressed gene sets  Click here for file
Genes (1538): AADAC AAMP AASDHPPT ABAT ABCA1 ABCA2 ABCA6 ABCA8 ABCC4 ABCD3 ABCF2 ABT1 ACACA ACADM ACD ACKR3 ACSL6 ACSM5 ACTR1A ACTR2 ACYP2 ADAM22 ADAM8 ADAM9 ADAMTS1 ADAMTS5 ADAMTS7 ADARB1 ADCY2 ADD3 ADGB ADGRB3 ADGRE1 ADGRG1 ADGRL3 ADGRL4 ADH5 ADK ADM ADRB2 AGFG1 AGGF1 AGT AHCYL1 AHCYL2 AHNAK AHR AIF1 AKAP6 AKAP8 AKR1C2 AKR1C3 AKR7A2 AKT1 ALDH1A2 ALDOA ALDOB AMIGO2 AMPD2 ANG ANGPTL4 ANGPTL7 ANK2 ANKRD46 ANKRD49 ANOS1 ANTKMT ANXA9 AOC3 AP1S2 AP5M1 APBB1 APBB2 APC APLNR APOA1 APOE AQP1 AQP3 AQP4 ARAF ARC ARF1 ARF3 ARHGAP25 ARHGAP45 ARHGEF3 ARHGEF4 ARHGEF40 ARHGEF6 ARK2N ARL4A ARL4C ARL6IP5 ARMCX2 ARMH3 ARPC4 ARPC5 ARPP21 ASAH1 ASAP3 ASB1 ASF1A ASIC1 ASMTL ASPA ASPM ASPN ASRGL1 ASTN1 ATF5 ATG3 ATMIN ATP10D ATP13A3 ATP1B1 ATP1B3 ATP2A2 ATP2B2 ATP2C1 ATP5F1A ATP5F1C ATP5PB ATP5PO ATP6AP2 ATP6V0C ATP6V0E2 ATP9A ATP9B ATPAF2 ATR ATRX ATXN10 ATXN3 ATXN7 ATXN7L1 AURKA AURKB AVEN B2M B3GALT2 B4GALT6 BAALC BABAM2 BACH2 BAD BAP1 BAX BAZ1A BCAN BCAT1 BCHE BCLAF1 BDNF BEX3 BHLHE40 BHMT2 BIRC3 BIRC5 BLNK BLTP1 BLTP2 BLVRA BMP1 BMP2K BMPR1A BNIP3 BNIP3L BSDC1 BTBD1 BTBD18 BTBD3 BTG1 BTG2 BTN2A2 BUB1 BUB1B C14orf132 C1QA C1QB C1QBP C1QTNF3 C3 C3AR1 C6orf62 CA12 CA14 CA2 CAAP1 CACNA1D CACNA1G CADM4 CALCOCO2 CALCR CALD1 CALHM2 CALM2 CAMK2N1 CAMSAP1 CAND2 CAP2 CAPN1 CAPN3 CAPN7 CAPRIN1 CAPZA2 CARD8 CARD9 CASK CASP2 CASP8AP2 CBFA2T3 CBX8 CCDC91 CCL20 CCN2 CCNA2 CCNB1 CCNB1IP1 CCNB2 CCNC CCNE1 CCNE2 CCNF CCNH CCR4 CD14 CD160 CD163 CD200 CD302 CD44 CD47 CD52 CD59 CD69 CD84 CD8B CD93 CDC20 CDC27 CDC42BPB CDCA4 CDCA8 CDH10 CDH11 CDH16 CDH6 CDK1 CDK14 CDK2AP1 CDKL5 CDKN3 CDO1 CEBPB CELF1 CEMIP2 CENPA CENPE CENPF CENPN CEP55 CEP63 CERS4 CFAP20 CGRRF1 CHD1L CHEK1 CHI3L1 CHL1 CHN1 CHUK CIITA CITED2 CKAP2 CKAP5 CLEC11A CLEC1B CLEC4A CLEC4E CLEC7A CLIC4 CLTA CLU CMC2 CMPK1 CNKSR1 CNOT4 CNTRL COL10A1 COL1A2 COL3A1 COL5A1 COL9A2 COL9A3 COLGALT2 COLQ COMMD3 COMMD8 COPS3 COPS4 COQ2 COQ3 CORIN CORO1A CORO1B COX6C COXFA4 CPD CPEB1 CPM CPSF4 CPT2 CPVL CR2 CREB1 CREM CRHR1 CRYGA CSDE1 CSE1L CSF1 CSF2RB CSGALNACT1 CSNK1E CSPG5 CST3 CTBP2 CTNNA2 CTPS1 CTSC CTSL CTSO CTTN CWF19L1 CX3CR1 CXCL12 CXCL8 CXCR4 CXXC1 CYBA CYBB CYP1B1 CYP4F12 CYTIP CYTL1 DAG1 DAPK1 DBH DBI DBN1 DCAF7 DCK DCLK1 DCN DCTN3 DDAH1 DDIT4 DDR1 DDX5 DDX51 DENND1B DENND3 DEPDC1 DESI1 DGKB DGKI DGKQ DHFR DHRS7B DHX30 DHX35 DHX38 DIAPH1 DIP2C DIPK1A DIRAS2 DKK3 DLD DLGAP5 DMD DNA2 DNAAF8 DNAJA1 DNAJB1 DNAJB5 DNAJB9 DNASE1L1 DOCK2 DOCK9 DOK4 DPP4 DPYSL3 DRG1 DSCC1 DSE DST DSTN DTYMK DUSP3 DUSP4 DUSP9 DYM DYNC1I1 DZIP1 E2F1 E2F8 E4F1 EAF2 EBI3 ECD ECEL1 ECM2 EDEM1 EDNRA EDNRB EED EEF1D EFEMP1 EFNA1 EFNB2 EFR3A EFS EIF3F EIF3J EIF4A1 EIF4E EIF4G2 EIF4G3 ELAC2 ELAVL3 ELMO2 ELOVL1 ELP4 EMC7 ENC1 ENG ENO2 ENOPH1 ENPP1 ENTPD1 EP400 EPHA5 EPN2 EPN3 EPOR EPS8L1 EPYC ERBB3 ERCC8 ERN2 ERO1A ESR1 ETNPPL ETV1 EWSR1 EXO1 EXOC7 EXTL1 EZR FABP1 FABP3 FABP7 FADS1 FADS2 FAIM FAM107A FAM13A FAM13C FAM149A FAM89B FANCA FANCE FANCI FARP1 FBN2 FBXL5 FBXO2 FBXO28 FBXO3 FBXO38 FBXO5 FBXO9 FCF1 FCGR2B FEM1B FEM1C FEN1 FERMT1 FEZ1 FGF12 FGFR2 FGL2 FHL1 FIBP FKBP1A FLCN FLT3LG FMO1 FNDC3B FOXC2 FOXI1 FOXJ3 FPR1 FRMD4B FRY FRZB FUCA1 FUT9 FXYD6 FYB1 FYN G0S2 GABARAPL2 GABBR2 GABRB1 GADD45A GAL3ST4 GALC GALNS GALNT1 GALNT2 GALNT3 GALNT7 GAPDH GAS2L1 GATM GBE1 GDF10 GDI2 GFAP GFPT2 GGH GH1 GHSR GIMAP5 GIMAP6 GINS2 GINS3 GJA3 GLRB GLUD1 GLUL GMFB GMIP GNA12 GNAI1 GNLY GPAA1 GPATCH2 GPD1 GPD1L GPKOW GPM6A GPM6B GPNMB GPR161 GPR17 GPR88 GPRC5A GRAMD2B GRB10 GRB14 GRIA1 GRIA2 GRIA3 GRIK2 GRK2 GRM8 GRSF1 GSPT2 GSTM3 GTF2H5 GTSE1 GUCY1A1 GUCY1B1 GUCY2F GYG1 GYG2 H1-3 H2AX H2AZ2 H3C12 HADH HAP1 HAPLN1 HAS2 HAT1 HBE1 HBP1 HCAR3 HDGFL3 HEG1 HEY1 HEY2 HFE HGFAC HGSNAT HIF1A HIGD1A HILPDA HINT1 HIPK3 HK2 HLA-DMB HLA-DOA HLA-DPA1 HLA-DPB1 HLA-DQA1 HLA-DRA HLA-DRB1 HLA-DRB4 HLA-G HMBOX1 HMGB3 HMGCR HMGCS1 HMGN2 HMMR HNMT HNRNPA2B1 HNRNPA3 HNRNPR HOPX HOXA1 HOXA11 HOXD3 HPS4 HS3ST1 HS3ST3A1 HSBP1 HSD17B12 HSPA4 HSPA4L HSPA6 HSPA8 HSPA9 HSPB8 HTATSF1 HTR2A ICA1 ID3 ID4 IDH1 IDH2 IDH3A IDI1 IFI44 IFI44L IFI6 IFNGR1 IFT52 IGF2BP3 IGFBP3 IGFBP7 IGSF1 IGSF6 IKBKB IL13RA1 IL16 IL18 IL4 IL6R IMPA1 INPP1 INPP4A INSIG2 INSR IPO9 IQCK IQSEC1 IRAG2 IRF8 ISCA1 ISG20 ITGA2B ITGA4 ITGAE ITGAV ITGB1 ITGB2 ITM2A ITM2B ITM2C ITPR1 ITPR2 IVNS1ABP JAKMIP2 JMJD6 JPT1 JUN JUND KAT2B KATNIP KCNC3 KCND3 KCNJ16 KCNJ8 KCNN2 KCNN3 KCTD12 KDELR2 KDM4B KDM4C KDM4D KIAA0408 KIAA0513 KIAA1614 KIF11 KIF15 KIF18A KIF1B KIF20A KIF23 KIF2C KIF4A KIR3DL1 KIR3DL3 KLC1 KLHL28 KLRB1 KLRD1 KPNA2 KPNA3 KRT75 KRTAP9-9 KTN1 LAIR1 LALBA LAP3 LAPTM4B LARGE1 LARP4 LARP7 LAT2 LCOR LCP2 LDAH LDB1 LDHB LDLRAD4 LDLRAP1 LENEP LEPROT LGI1 LGR4 LHCGR LHFPL6 LIG3 LILRB5 LIM2 LIMA1 LIMK2 LIPA LMBRD1 LMO2 LPAR1 LPAR4 LPAR6 LRFN3 LRFN4 LRIG1 LRP1B LRP3 LRRC17 LRRC36 LRRFIP2 LRRN3 LRRTM2 LSM4 LUC7L LUM LY75 LYPLA1 MAD2L1 MAD2L1BP MAFF MAFG MAG MAGED1 MAGED2 MAGI2 MAN1A2 MAP1B MAP1LC3C MAP2K1 MAP3K13 MAP6D1 MAP7 MAPK8IP1 MAPRE1 MAPT MARCKS MARCKSL1 MASP1 MAST3 MATN2 MAU2 MAX MC5R MCAM MCM4 MCTS1 MDFIC ME2 MECP2 MED1 MED13L MED18 MEF2A MEF2C MEGF9 MELK METRN METTL9 MFAP4 MFSD1 MGAT1 MIA3 MID1 MINAR1 MIOS MIS18BP1 MKI67 MKLN1 MKNK2 MLF1 MLH1 MLLT1 MMD MME MMP16 MMP24 MNDA MNT MOB3B MPC1 MPHOSPH9 MPPED2 MRPL17 MRPL3 MRPS11 MRPS12 MRPS14 MS4A6A MSH2 MSH6 MSMO1 MSR1 MSRB2 MST1R MT1E MT1F MT1H MT1X MTCL1 MTHFR MTOR MTUS1 MUC5AC MUC8 MXI1 MYBL1 MYCBP2 MYH10 MYH7B MYO10 MYO5C MYO6 MYO9A MYOF MYT1 MYT1L NAE1 NAGLU NAIP NAP1L1 NARF NAV3 NBEA NBN NCALD NCAN NCAPG NCF2 NCOA4 NCR3 NDEL1 NDFIP1 NDP NDUFA6 NDUFB2 NDUFB5 NDUFS1 NDUFS6 NDUFS8 NEBL NEK1 NEK2 NES NF2 NFASC NFE2 NFIB NFX1 NFYA NFYC NGB NGRN NHP2 NIBAN1 NINJ2 NIPA2 NISCH NLGN1 NMB NNMT NOC2L NOC3L NR4A2 NR5A1 NRBP1 NREP NRG2 NRP1 NRP2 NRXN1 NRXN3 NSFL1C NSUN5 NTRK3 NUDT18 NUDT4 NUMA1 NUPR1 NUSAP1 OCLN ODC1 OGA OGDH OIP5 OLFML3 OLIG2 OMG OPCML OPN1SW OPRL1 OR2C1 ORC1 ORM1 OSBPL11 OSGEP OTULINL OXCT1 P2RY14 P4HA1 P4HB P4HTM PAICS PAMR1 PANK3 PARP1 PARP2 PAX6 PBK PBX1 PCBP2 PCCB PCDH8 PCLAF PCNA PCNX1 PCSK6 PDCD10 PDCD2 PDCD5 PDCD6 PDE4B PDE4DIP PDE6H PDE8A PDE9A PDGFC PDGFD PDHA1 PDHB PDZRN3 PECAM1 PELI1 PEPD PER1 PERP PEX19 PEX3 PFKP PGK1 PGRMC1 PHF14 PHF3 PHF8 PHKB PHLDA1 PHLDB1 PHLPP1 PICALM PIGF PIGK PIGN PIK3C2A PIK3CB PIK3R3 PIK3R4 PILRB PIN1 PIN4 PIP5K1A PIP5K1B PJA1 PKD2L2 PKP4 PLAAT1 PLAAT4 PLAG1 PLEK2 PLEKHA1 PLEKHF2 PLIN2 PLK4 PLOD2 PLP1 PLPPR4 PLSCR1 PLSCR4 PLXDC1 PLXNC1 PLXND1 PMP2 PNMA1 PNMA8A PODXL POGLUT2 POLB POLD2 POLE2 POLR1D POLR3B PON2 PPA2 PPIA PPIC PPIF PPIP5K2 PPM1F PPP1CC PPP1R12A PPP1R15A PPP1R16B PPP2R2B PPP2R3C PPP2R5D PPP3CA PPP6C PRAF2 PRC1 PRCP PRDX2 PRDX3 PRELP PRKAA1 PRKACB PRKAG1 PRKAR1A PRKCA PRKD1 PRKD3 PRKG1 PRMT3 PRP4K PRPF40A PRRG1 PSEN1 PSMA1 PSMA2 PSMA6 PSMB10 PSMB9 PSMC2 PSMD1 PSMD14 PSME2 PSME3 PTCD2 PTDSS1 PTGDS PTHLH PTP4A1 PTPN11 PTPN13 PTPN21 PTPRC PTPRG PTPRH PTPRK PTPRN2 PTPRO PXDN QDPR QKI RAB15 RAB20 RAB31 RAB3D RAB3GAP1 RAB8B RAB9A RABEP2 RAD17 RAD51B RAD51C RAD54B RALBP1 RALGAPB RAMP1 RAP1GDS1 RAP2B RAP2C RARG RARRES1 RASSF2 RASSF4 RASSF8 RBCK1 RBL2 RBM14 RBM25 RBMS2 RCAN1 RCBTB1 RCBTB2 RCHY1 RCN2 RDH11 RDX RECQL5 REEP1 RELB RETREG2 RFC3 RFWD3 RFX7 RGCC RGL1 RGS14 RGS19 RGS5 RHOA RHOQ RIF1 RIMS1 RIN2 RIN3 RIOX1 RIOX2 RLIG1 RMDN1 RMDN3 RNASE4 RNF11 RNF31 RNPS1 RPE65 RPL12 RPL13 RPL23 RPLP2 RPS18 RPS28 RRM2 RSRC2 RTP4 RTRAF RUFY3 RUNX1 RUNX3 RWDD1 RXRA S100A10 S100B S1PR4 SACS SAMD4A SAMHD1 SC5D SCARB1 SCFD1 SCG3 SCHIP1 SCLY SCML2 SCN1A SCN3A SCP2 SCRG1 SCUBE2 SEC11A SEC23B SEC23IP SEC24D SELENOP SELPLG SEMA3B SEMA3F SEMA4A SEMA4C SEMA4D SEMA5A SEPHS1 SERBP1 SERPINA10 SERPINA3 SERPINB9 SERPINI1 SET SF3A2 SFN SFRP4 SFXN3 SGCB SGSM3 SH3BGRL SH3BP5 SHANK2 SHCBP1 SHOX2 SIPA1L3 SKP1 SLC12A1 SLC12A3 SLC14A1 SLC15A2 SLC16A1 SLC16A4 SLC1A1 SLC1A3 SLC24A3 SLC25A5 SLC25A6 SLC2A1 SLC2A3 SLC2A6 SLC30A1 SLC35A1 SLC35A3 SLC35A5 SLC38A12 SLC38A6 SLC39A14 SLC44A1 SLC46A3 SLC52A1 SLC52A2 SLC5A3 SLC5A6 SLC66A1 SLC6A1 SLC6A6 SLC7A6 SLC7A9 SLC9A6 SLCO1C1 SLCO2A1 SLCO2B1 SLCO3A1 SLCO4A1 SLFN12 SLIRP SLIT1 SLITRK3 SLK SMAD3 SMAD7 SMARCA1 SMARCA4 SMC4 SNAPC3 SNCAIP SNCB SNF8 SNN SNRNP200 SNRPA1 SNW1 SNX15 SNX29 SNX3 SNX7 SON SOX5 SPAG11B SPAG9 SPARC SPARCL1 SPATA2 SPATA7 SPC25 SPCS3 SPG21 SPINK1 SPPL2B SPRED2 SPTSSA SQLE SQSTM1 SRI SRP72 SRP9 SRPX2 SRR SRSF10 SRSF2 SRSF3 SRSF6 SRSF7 SRSF8 SRY SSPN ST13 ST3GAL6 ST6GAL1 STAM2 STAT1 STAT5B STAT6 STAU2 STIP1 STK11 STK17B STK25 STK3 STK38L STMN1 STMN2 STOM STS STX6 STX7 SUB1 SUCLA2 SUGCT SUGP1 SUGP2 SULT1E1 SULT2A1 SUPT7L SYNC SYNCRIP SYNE3 SYNJ1 SYNM SYT11 TAC1 TACR3 TAF15 TAF9B TAGLN3 TASOR TAX1BP1 TBC1D12 TBC1D19 TBC1D30 TBCE TBX6 TCF12 TEDC2 TEK TELO2 TFDP1 TGFB2 TGFBR3 THAP10 THEMIS2 THSD7A THTPA THY1 TIAL1 TIAM1 TIGAR TIMM44 TIMM8B TIMP4 TIPRL TKTL1 TLR3 TLR7 TM4SF20 TM6SF1 TM9SF2 TMED5 TMEM106B TMEM121 TMEM147 TMEM165 TMEM204 TMEM214 TMEM231 TMEM259 TMEM33 TMEM45A TMEM47 TMEM53 TMEM59 TMEM59L TMEM63A TMX1 TNFAIP3 TNFRSF21 TNFRSF9 TNFSF13 TNIP1 TNNT2 TNS1 TOB1 TOM1 TOP2A TOX TOX4 TP53I3 TPD52 TPM1 TPX2 TRA2B TRADD TRAF3IP3 TRAK1 TREM1 TRIB1 TRIB3 TRIL TRIM14 TRIM22 TRIM29 TRIM33 TRIM36 TRIM37 TRIO TRMT13 TRNAU1AP TSHR TSHZ2 TSN TSPAN3 TSPAN5 TSPAN6 TSR1 TSR3 TTC9 TTR TUBA1B TUBA1C TUBB3 TUBB4B TULP3 TWF1 TXNDC9 TXNL4A TXNRD2 UBE2E3 UBE2G1 UBL3 UBQLN3 UCP2 UFD1 UGCG UNC13A UPB1 UPP1 UQCRC2 UQCRFS1 URB1 USP11 USP12 USP18 USP19 USP46 USP48 USP9X UTP14C UTP25 VAMP7 VASH2 VBP1 VCAM1 VCAN VCL VDAC1 VEGFA VLDLR VPS13C VPS37C VPS41 VSNL1 WBP2 WDHD1 WDR77 WIF1 WIPF1 WLS WNK1 WNT2B WNT8B WSB1 XPOT XYLT1 YME1L1 YWHAB YWHAQ ZC3H14 ZCCHC2 ZDHHC14 ZDHHC17 ZDHHC6 ZFP2 ZFR ZG16 ZIC3 ZMPSTE24 ZMYND11 ZNF142 ZNF174 ZNF184 ZNF195 ZNF277 ZNF280D ZNF3 ZNF395 ZNF423 ZNF80 ZWINT

Column: 1756-0500-4-471-S5.XLS-sourceBatch660110-Brain_subtype_Pomeroy_S_L_et_al
Caption: In the total of 7**5**  Additional file 5Table S4. 72 differentially expressed gene sets  Click here for file
Genes (371): ABCA2 ABCC8 ACHE ADAR AGPAT1 AHDC1 ALB ALDH1A3 ALDH9A1 ALDOA ALG3 ALOX5AP ANKRD46 ANXA8L1 AP1B1 AP3S2 APOD APOH APRT AQP5 ARAF ARG2 ARHGDIA ARID3A ARL1 ARR3 ART3 ASNS ATM ATP4B ATP6V0B B4GALT1 BAK1 BCAP31 BCL9 BLK BMP5 BRF1 BSG BTN2A1 C9 CA4 CBL CCKBR CCL1 CCL4 CD226 CD3D CD3G CD40 CD7 CD74 CDC37 CDK13 CDSN CDX1 CFHR2 CHGA CHI3L1 CHI3L2 CHRNB4 CLCN4 CLCN5 CLU CNP CNR1 COL14A1 COL16A1 COL1A1 COMT COPS6 CRABP2 CREM CRHBP CRYAB CRYGC CSNK1E CSRP1 CTNNA2 CUL4B CUL7 CXCR4 CYP21A2 CYP2F1 CYP4B1 DDB2 DDX6 DENND2B DHODH DMWD DNAJC2 DRAP1 DRD1 DSC2 DSG3 DST DYRK2 EEF1A2 EFNB1 EFR3A EFTUD2 EIF4G1 ELAVL4 ELK1 ELOA EMP1 EPAS1 EPOR EPYC EXOSC9 EXT1 F9 FARSA FAT1 FCER2 FGF2 FH FIG4 FLOT2 FOXA1 FPGS FUT5 FZD9 GABRR1 GAD1 GADD45A GALC GCM1 GFAP GLI1 GNB3 GNLY GP1BA GPER1 GPM6A GPS2 GPX4 GRIK2 GRN GSTA2 GSTP1 GSTT2 GTF2H4 GUCA1A GZMB GZMK GZMM HDAC1 HFE HK2 HLA-DRB1 HLA-DRB5 HOXA4 HOXA9 HSP90AA1 HSPA9 HSPB1 HSPB2 HTATSF1 HTN3 HTR1E HTR2B HTRA1 IARS1 IDUA IFI44L IGBP1 IGFBP1 IGFBP5 IKBKE IL15RA IL23A IL3RA ILK IRF8 IRF9 ITGAM KCNA6 KCNQ1 KDM5C KHK KIF5B KITLG KLHDC10 KRT6A LAMC1 LCT LDHA LHFPL2 LIF LMNB2 LMO4 LPA LRP8 LRRC14 LY6E M6PR MAN2A2 MAP1B MAP2K3 MATN1 MCAM MCM3 MCM4 MECOM MED12 MEF2A MEIS1 MGAT2 MGP MGST1 MIA MICB MKI67 MMD MMRN1 MPG MRPL12 MSH3 MSMO1 MSX2 MTHFS MYC MYCN MYH7 MYL5 NAPA NCF2 NCOA4 NEUROG1 NF1 NFATC4 NFX1 NGFR NHLH1 NOS3 NPTX2 NR1H2 NR2F6 NTRK3 NUP160 NUTF2 OASL OTC P2RX5 PBX3 PCCB PCSK6 PCSK7 PDE4A PDE4C PDHA2 PDLIM4 PDX1 PEPD PGAM1 PGM1 PKM PKMYT1 PLA2G2A PLCB3 PLCB4 PLEC PLXNA3 PMP2 PNLIPRP1 POLR2F POLR2J POU3F2 PPP1R1A PPP2R1B PRDX1 PRKAG1 PRMT1 PROC PSMA3 PSMB2 PSME1 PTGER2 PTMS PTPN1 PTPN2 PTPRB PTPRK PTPRN2 PYGL RABEPK RASSF2 RBM42 RFTN1 RFX1 RGS3 RNASE6 RND3 RPL12 RPL24 RPN2 RPS10 S100A3 SAFB2 SCG5 SEMA3C SEMA3F SERPINH1 SH3BP2 SHROOM2 SIGMAR1 SLC16A1 SLC19A1 SLC2A1 SLC38A3 SLC5A2 SLC6A4 SLC6A8 SMAD2 SMG1 SNRPC SNX17 SOX6 SOX9 SPEG SPIB SPN SPP1 SPTA1 SRC SRP19 STAT4 STX3 SUOX SURF1 TACR3 TBX2 TBXA2R TCF12 TCF4 TFDP2 TGFB3 THBS4 TIA1 TIMM17A TIMP2 TK2 TM4SF1 TMBIM6 TMED2 TMED9 TMOD1 TMSB15A TNFRSF8 TPH1 TRAF1 TRAF3 TRIO TTR TUBA4A TYRO3 UBE2D3 UBE2L3 UCP1 UGCG UGT2B7 UPF1 UPP1 VASP VCAN XPA ZER1 ZNF267 ZNF345 ZNF76

Column: 1756-0500-4-471-S5.XLS-sourceBatch660110-Brain_survival_analysis_Pomeroy_S_L_et_al
Caption: In the total of 7**5**  Additional file 5Table S4. 72 differentially expressed gene sets  Click here for file
Genes (589): ABCC8 ABI2 ABL1 ACADVL ACAT1 ACKR1 ACO2 ACSL1 ACTC1 ACTR1B ACY1 ACYP1 ADAM15 ADAM8 ADARB1 ADGRA3 AEBP1 AFAP1 AGER AHNAK AHSG AIP AKR1C1 AKR1C3 ALDH2 ALDH3A2 ALDH6A1 ALPL ALX1 AMFR AMPD3 AMT ANP32A ANXA4 AP2M1 AP3B2 APOD APP AQP3 ARFIP1 ARHGAP1 ARHGAP4 ARHGDIB ARHGEF12 ARVCF ASIC1 ATF6 ATN1 ATP1A2 ATP1A3 ATP4A ATP5F1D ATP5PO ATP6V1A ATRX ATXN2L AVPR1B AVPR2 BCL2 BCL3 BMERB1 BMI1 BMPR1A BTN2A2 CA1 CACNA1A CACNA2D1 CACNB1 CADPS CALB1 CALD1 CAP1 CAPNS1 CASP10 CASP6 CCND2 CCSER2 CCT3 CD163 CD19 CD28 CD47 CD69 CD8B CDC16 CDH15 CDH8 CDK5R1 CELF1 CES2 CFB CFD CFLAR CHD8 CHERP CHGB CHRM3 CHRNA4 CHRNE CIMAP1B CIRBP CKAP4 CLCN4 CLCN6 CLCN7 CLN3 CLOCK CLUL1 CNBP COL15A1 COL6A1 COL9A2 COPA COPS8 COX10 CPA2 CPA3 CPE CPSF1 CREM CRK CRMP1 CRYAB CRYGD CSF2 CSN2 CSNK1A1 CSNK1E CTLA4 CTNND1 CTNND2 CTR9 CTSG CUX1 CXADR CXCR2 CYFIP1 CYP1B1 DAZAP2 DBH DCC DCTD DGCR6 DGKA DGKD DGKQ DGKZ DHPS DHRS2 DHX38 DLAT DLG3 DLX2 DNM1 DSG2 DTNA DUSP5 DVL1 DVL3 DYNLT1 DYNLT3 ECHS1 EDN3 EEF1A1 EIF2B2 EIF4A2 ELAVL3 ELN ENO1 EPHA5 ERCC1 ESPL1 ETFB ETFDH ETV2 ETV3 ETV4 EXTL2 FAM193A FASLG FBN1 FBXO21 FCGR2B FCGRT FERMT2 FEV FGFR1 FHL1 FLII FMOD FNTB FOXF2 FOXI1 FTO G6PC1 GAA GALK1 GAMT GAP43 GAS6 GDI1 GEM GFRA2 GH2 GK GLB1 GLG1 GNAO1 GNAQ GNB3 GNG4 GOLGA1 GOLGB1 GPM6A GPR12 GPR162 GPR18 GPS2 GPX3 GRIA2 GRIK1 GRM8 GRP GSE1 GSN GSTT1 GTF3C1 H2BC11 H3-3B HADHB HBQ1 HDC HERC1 HERPUD1 HLA-DQA1 HLA-DQA2 HMGA1 HMGB2 HOXB13 HOXB3 HSD17B3 HSD3B2 HSF4 HTR6 HUWE1 HYAL3 IDH3A IDUA IFNA8 IGLL5 IKBKE IL1R1 IL1RN IL32 IL6 INA INPP5D IRF3 IRF4 ISCU ITGA7 ITGA8 ITPRID2 ITSN1 IVD JAG1 JAK1 JMJD1C JUP KAT2B KAT6A KCNB1 KCNJ6 KCNQ2 KDELR1 KDSR KIAA0513 KL KRT6C KRT83 LAMC2 LASP1 LEPROT LIG3 LIPA LMO2 LPIN2 LRRC23 LTC4S LYN LYST LZTR1 MAB21L1 MAGEA11 MAGI1 MAN2A1 MAN2B1 MAP1B MAP2 MAP3K12 MATR3 MCC MEN1 MFAP3 MGAT5 MIA3 MLLT11 MMP11 MORF4L2 MPI MPP1 MPRIP MPV17 MRPS31 MTMR11 MTMR6 MVP MXI1 MYBL2 MYCN MYD88 MYH10 MYH11 MYOC MYOM2 N4BP2L2 NAGA NAPG NBL1 NBR1 NCAM1 NCAPD3 NCBP1 NDUFB7 NELL2 NEUROD1 NEUROD2 NFIC NFIX NFKB1 NFKB2 NHLH1 NID1 NMT1 NNAT NPAT NPEPPS NR4A1 NR4A2 NRCAM NREP NTRK3 NUCB1 NUP214 NUP62 OAS1 OGDH OMD OVOL3 PAFAH2 PAK1 PAK2 PAPOLA PAX6 PAX8 PCCA PCDH1 PDK2 PEBP1 PHKA1 PI4KA PIAS1 PICALM PIK3CA PIK3R3 PITPNA PKD1 PKIA PKN1 PKN2 PLAUR PLCG1 PLCL1 PLD3 PMM1 POP1 PPFIA1 PPP2CA PPP2R1A PPP3CA PPP4R1 PRELP PRKACA PRKACB PRKAR1A PRKAR2A PRKX PRL PRMT2 PRPS1 PRSS3 PSG7 PSIP1 PSMC5 PTGDS PTHLH PTK7 PTOV1 PTPN11 PTPRA PTPRD PTPRN PTPRR PURA PXN PYY RAB28 RAB30 RAB32 RAB5B RAC1 RALGDS RASA1 RBMS2 REEP5 REG1A RELA RFC1 RGN RGS19 RHD RHOH RND3 RNF103 RNF144A RPL38 RPS18 RPUSD2 RRAGB RTF1 RTN1 RUNX1T1 S100A10 S100B SALL2 SATB1 SC5D SCARB2 SCG2 SDC4 SEC24C SECISBP2L SEMA3F SEMA5A SEPHS1 SETDB1 SF1 SHC1 SKP1 SLC15A1 SLC18A1 SLC1A1 SLC1A2 SLC20A2 SLC23A2 SLC29A2 SLC39A6 SLC6A2 SLC6A3 SLC6A6 SLC75A1 SLC9A6 SLCO2A1 SLK SMAD1 SMAD7 SMARCA1 SMARCD3 SMG7 SNAP25 SNRNP27 SNRNP70 SNRPD2 SNTA1 SNX19 SON SP2 SPG7 SPINK1 SPOCK2 SPR SRD5A1 SRP72 SRSF5 SRSF7 SRSF9 SSTR2 ST13 ST14 ST3GAL1 ST3GAL2 STAM STMN2 STOM STX1A STXBP1 SUPT5H SYP SYT11 TALDO1 TARBP2 TBC1D5 TBCB TCEA2 TCEAL1 TCF3 TCF4 TFAM TGFB3 TH THBS1 THBS4 THOP1 THRA THRB THRSP TIAM1 TLE2 TLE5 TLK2 TMED10 TMEFF1 TMEM11 TMEM187 TNFSF4 TPM2 TRAP1 TRAPPC10 TRIO TRIP12 TRO TRPC1 TSC22D1 TSC22D3 TSN TSPAN7 TTC3 TUB TUBB3 TUT4 TWIST1 UBE2V2 UBE3A UBE4A UBTF UBXN4 UGT8 UNC119 UPK2 UROD USP10 USP6NL USP8 USP9X UVRAG VCAM1 VEGFC VGLL4 WASF3 WRN XRCC1 XRCC5 YAP1 YJU2B YLPM1 ZBTB18 ZIC1 ZKSCAN1 ZKSCAN7 ZNF136 ZNF148 ZNF160 ZNF177 ZNF33A ZNF638 ZNF787 ZNF8 ZNF91 ZXDA
